Gene lists read by software from the paper's tables and supplementary files (Rummagene). Names were converted to human gene symbols, whatever the organism studied; row order is not kept.

Genes (5): MYC, BRD2, GAPDH, BRD3, BRD4
Column: ppat.1005950.s002.docx-1-Gene
Caption: for analysis of DNA-protein association using real-time and PCR. The primers are listed in **S1 Table**  List of primer pairs used for gene detection(DOCX)  Click here for additional data file

Paper: PMC5072739
